Source: Rummagene, which extracts columns of genes from supplementary tables. Genes are given as human symbols even where the study used another organism, and not in the table's order.

Genes (96): ACAA1 ACADM ACAT1 ACO2 ACTA1 ACTG2 ADCY6 ALDOC ATP2A2 ATP5F1D ATP5F1E ATP5MC1 ATP5ME ATP5PF ATPAF1 CAMK2B CD36 COX10 COX5B COX7A1 CPT1B CYCS CYP2J2 DMAC2L EDN1 ENO1 ENO2 ENO3 FABP3 FH FXYD1 GAPDH GDF15 GHR GNA11 GNG12 GPI HADHA HADHB HMGA1 HSD17B8 HSP90AA1 IDH3A IGF2BP2 ITGA3 KCNJ2 LDHA LIN28B LPL MYH6 MYH7B MYL12A MYL2 MYL3 MYL4 MYOZ2 NCOA1 NDUFA10 NDUFA13 NDUFA6 NDUFB7 NDUFB9 NDUFS1 NDUFS7 NPPA NPPB OGDHL PFKFB3 PFKFB4 PGAM2 PGAM4 PGK1 PLCL1 PLN PPARGC1A PRKAR1A PRKCB RBM20 RRAS RYR2 SLC25A20 SLC27A6 SLC2A1 SLC2A10 SLC2A3 SLC2A8 SLC7A2 SRA1 SUCLG1 TGFB2 TGFBR3 TNNC1 TNNI3 TNNI3K TNNT2 UQCRH
Column: 41598_2017_8713_MOESM4_ESM.xls-PCA_plot_intensities_28_12_Fim-Unnamed_2
Caption: A complete list of the genes and respective FC can be found in Table **S2**  Supplementary Table 2

Genes (95): ACAA1 ACADM ACAT1 ACO2 ACTA1 ACTG2 ADCY6 ALDOC ATP2A2 ATP5F1D ATP5F1E ATP5MC1 ATP5ME ATP5PF ATPAF1 CAMK2B CD36 COX10 COX5B COX7A1 CPT1B CYCS CYP2J2 DMAC2L EDN1 ENO1 ENO2 ENO3 FABP3 FH FXYD1 GAPDH GDF15 GNA11 GNG12 GPI HADHA HADHB HMGA1 HSD17B8 HSP90AA1 IDH3A IGF2BP2 ITGA3 KCNJ2 LDHA LIN28B LPL MYH6 MYH7B MYL12A MYL2 MYL3 MYL4 MYOZ2 NCOA1 NDUFA10 NDUFA13 NDUFA6 NDUFB7 NDUFB9 NDUFS1 NDUFS7 NPPA NPPB OGDHL PFKFB3 PFKFB4 PGAM2 PGAM4 PGK1 PLCL1 PLN PPARGC1A PRKAR1A PRKCB RBM20 RRAS RYR2 SLC25A20 SLC27A6 SLC2A1 SLC2A10 SLC2A3 SLC2A8 SLC7A2 SRA1 SUCLG1 TGFB2 TGFBR3 TNNC1 TNNI3 TNNI3K TNNT2 UQCRH
Column: 41598_2017_8713_MOESM4_ESM.xls-PCA_plot_intensities_28_12_Fim-Unnamed_15
Caption: A complete list of the genes and respective FC can be found in Table **S2**  Supplementary Table 2

Paper: PMC5561128
